Source: Rummagene, which extracts columns of genes from supplementary tables. Genes are given as human symbols even where the study used another organism, and not in the table's order.

Genes (329): DMXL1, ZNF22, SERPINF1, UFSP2, RCOR1, MDC1, ZNF24, MIA3, NFIL3, NIPA2, SUPT16H, PTPRC, CSNK1A1, GTF2A2, LUC7L2, NCOR1, TRADD, PARK7, SUPT20H, HADHB, EXOSC8, PSME3IP1, MYD88, BAZ1B, RPP38, CAMTA1, KIF2A, CXCL10, ERAP2, CDK6, ELF2, ATG14, TXLNA, SKIL, ZNF622, LHFPL2, SERINC3, EXOC6, INTS12, CHD3, GIT2, CUL4A, HNRNPK, PTRH2, TMCC1, HPS3, DARS1, B4GALT4, ATL3, SPTLC1, PPIL3, SEC14L1, CD96, FBXO45, MT-ATP6, IFIT3, PIK3AP1, IKZF3, AMZ2, SP3, PPP2R2A, MAN1A1, GZMK, PDCD11, PPWD1, BTN3A1, HACD2, RPS4Y1, MTMR10, SRP14, PPP2R5C, DIS3L, CAPRIN1, MYNN, KIN, MAPRE2, RBM6, IFI44, PRDM2, SLC12A2, PPID, TM9SF3, H4C3, SMARCA5, HSD17B12, LDLRAD4, SIRAL2, PNPT1, MINDY3, PDIA3, CRELD2, ICAM3, TERF1, ZNF669, ZNF791, EIF3M, TSN, ABCA1, HNRNPUL1, TMEM267, CCR5, ACBD5, TOP2B, BLZF1, CD8A, U2SURP, ACER3, ZNF736, TMOD3, PIGS, SAR1B, TRIM44, RPF1, MRPL9, COPS5, PPIL2, TRIM22, MARCHF6, MINDY2, NEMF, SEC61B, GNG2, UAP1, MAP4, TRAM1, GSPT1, IFIT1, LTN1, TCF4, IFT20, CNOT6L, UGCG, STK17B, TNFSF10, PPIH, N4BP2, P2RY14, GZMA, RAB3GAP2, DYNC2LI1, CSGALNACT2, GPAA1, BRWD1, TMEM141, MT-ND3, CANX, FAABTP, TGS1, METTL6, MARK3, CNST, SET, PARP14, SON, IFIT2, ACADSB, NT5C2, CALR, CD36, IRF7, XRCC5, PTGR3, ZNF106, BLTP1, MKLN1, VTA1, ACADVL, PSMD7, RNF2, PPP1R15B, USP9Y, IL18R1, BZW1, APP, SLC38A1, SELL, ERLEC1, IFITM3, SELENOS, CHML, SINHCAF, CWC22, ASF1A, AHI1, ARL4C, SEC31A, LAPTM4A, SACS, PTBP3, DDX3Y, RPL7L1, COMMD2, MBNL2, YIF1A, SEC22B, MATR3, ZNF644, MPHOSPH10, PPP1R14B, UFL1, OAS2, MCPH1, SETD2, NFX1, STX12, METTL8, KIDINS220, IFI44L, VPS41, CTR9, TUT7, NONO, FOXJ3, UBTF, ETF1, CYB5B, THRAP3, RAP1GDS1, CXCL8, INTS13, ETS1, NUCKS1, GZMB, CD164, PPIL4, PLIN2, TMCO1, PDE4B, TSG101, SS18, PYROXD1, RPL39, TXN, NNT, RAB8A, ZNF800, HP1BP3, PAIP2, CNOT4, ILF2, SNX1, HLA-DOA, AFG3L2, SP100, CD84, CAT, NOL11, RAB27A, TCP1, USP4, AKR1A1, PHC3, EIF5, RNASE6, XRCC6, FAN1, USPL1, SEC23IP, IL2RG, SCRN1, PAGR1, PGP, LTAP1, HMGN3, PAG1, SYNRG, EPB41, MTF2, DKC1, ID2, TARS3, APOBEC3G, UBFD1, PLAC8, KRCC1, CENPC, RBM39, TMEM205, CMTR2, TMEM176B, RHOC, IL6ST, GTF2H1, MFF, GANAB, LYST, DIS3, PSMB9, SMCHD1, ZMYND8, STK17A, FAM177A1, NOPCHAP1, STK26, CCAR1, PACSIN2, TAGAP, CXXC5, SYNCRIP, LDHA, PTPRJ, THAP5, CCT2, CNOT1, ZNF354A, SLC20A1, SPTLC2, CKAP2, SUGP2, CTTNBP2NL, EIF1AY, TXNL1, SLFN5, TENT5A, DDX42, GNAS, IRF8, ARID4B, STMN1, ZEB1, SLC3A2, EIF4ENIF1, TNPO1, CXCL9, CHD4, RBMX, AKAP9, RMDN1, TMEM127
Column: Table5.xlsx-B_plasma_cells_DESeq2-DM

Genes (56): MANEA, NFX1, ANKRD28, SLAMF7, BLTP3B, CCAR2, COX8A, GZMB, MPEG1, USP8, PTTG1, SLC25A5, RAB18, SCRN1, RPS4Y1, FKBP5, GAPT, WARS1, SAT1, RNASEH1, LTB, IFITM2, ISG20, H1-3, AKAP8, SOD2, COPS4, ZSCAN26, PARN, POLB, MFF, CD27, NARF, PAIP1, SESN3, CCL13, QRSL1, CD3G, COXFA4L3, CCL4, VPS45, TNFAIP6, DDX5, BLTP1, CXCL8, AQP9, SEC14L1, SMIM14, RCHY1, SLPI, CCL4L2, JUND, NBN, RNF141, TCF4, PRDM1
Column: Table5.xlsx-B_plasma_cells_DESeq2-RA

Genes (211): DCAF5, ATP5F1A, LDLRAD4, ADSS2, CSTF3, ITCH, FBXW11, MBNL1, RBM25, LPXN, ALCAM, POT1, HIPK2, H1-3, KBTBD2, AQP3, ISOC1, SGMS2, YTHDC2, SLK, MTF2, ZW10, NIN, LRIF1, FYTTD1, RPL31, BDP1, TMX3, ERC1, CGGBP1, KDM6A, GLTP, RHOA, TRIM13, CCT6A, SRSF5, GIGYF2, COMMD3, ADAM28, TRPM7, APH1A, COP1, TXNIP, DLG1, YBX1, MAP2K1, HSD17B4, LRRC58, FBXO11, PGLS, PSPC1, CD37, KAT8, TMEM50B, KDM5B, OPN3, POLR3GL, LIMA1, METTL4, ALDH2, UACA, MPHOSPH9, MSL1, UBAC2, PRMT2, RALA, KLHDC8B, TYW5, KMT2C, ATM, SRFBP1, SNX19, ASCC3, ING3, HDLBP, FBXO22, MPEG1, TIMM17A, AP3B1, NEDD9, PAK2, LARP4B, TTF1, PIK3R1, BLOC1S6, IREB2, ATG4C, SLC7A7, OGFRL1, MCUB, NUDT12, ADGRE3, PRPF38B, SETD2, ANKRD12, BPTF, PPP1R7, FAM3C, EXOSC4, PUM3, TNFAIP8, PDE4DIP, MNAT1, ZNF106, DNMT1, CD46, LZTFL1, IFNAR2, IFIH1, TPMT, GABPB2, KRI1, HDAC2, METTL17, ZNF511, GTF2E1, CEP120, DYNC1LI1, CENPF, FCF1, DNTTIP2, TMEM50A, LSM6, SP100, LBH, MTRFR, RALGPS2, CIRSR, DENND11, BRD8, BTN2A2, PCGF5, NIFK, SCNM1, GOLGB1, STAP1, IFITM1, BICD2, MAP4K5, JPT1, HDAC1, UGCG, SESN3, PSMB8, SENP6, GRSF1, NUMA1, AGL, PTER, FADS1, BIRC2, DNAJA1, MCM3, XAF1, PHACTR4, TLK2, GAB3, GGCX, EPC2, AQR, ACAP2, HNRNPH1, RPS19, TNFRSF10A, ACOX1, ABI1, CEP95, HMGCS1, IL16, MAPKAPK2, VMA22, SMNDC1, ZNF148, ESRRA, LUC7L3, CYBA, MAP3K2, MICU1, PSMD2, SHPRH, CASP1, CRBN, LRCH3, SSX2IP, VMA21, FUS, TOPORS, AIRIM, PIK3CA, UBA6, PTBP3, PGM2, UGGT2, CYFIP1, GNAS, RANBP6, TBC1D9, MT-ND3, IRAK3, CCT8, XPOT, YWHAB, PSMA1, CCDC88A, ZC3H13, RNF111, EIF4G3, RPS14, CCT3, CES1, RGS1
Column: Table5.xlsx-B_plasma_cells_DESeq2-SSc

Genes (322): PAK2, SYNRG, CEBPB, FCER1G, TRMT5, ERH, MTX2, STK3, PLSCR1, SELL, USP48, TEX14, CCR5, NCF2, CAPZA2, LPAR6, BHLHE40, VAMP4, HINT2, PLBD1, ANXA1, CLIP4, XIAP, NUPR1, S100A4, ATP5MK, MICOS10, ARL4C, C1QBP, MRPS21, PPT1, SMIM30, TTN, IKZF3, CCDC186, SYNE2, RETN, RPL13A, CSNK1G2, MYL6, UQCRB, ATP5PF, TGS1, AIF1, BRI3, ALAS1, CA2, ABHD5, CD300LF, CYB5R4, NOAZFP, ATP1B1, FAM50A, KIF5B, PET100, SLIRP, GABARAPL1, UFL1, HLA-DOA, KLF4, SF3B1, HSD3B7, NARS1, SPN, COMMD6, PIK3R1, IL2RG, CD99L2, HP1BP3, MGST3, CFD, DAAM1, LYZ, RRAGD, GOLGB1, PCF11, RAB4A, GOLPH3, SLC35B1, STK24, DMXL1, COXFA4, WASHC4, SERF2, BCAP29, KLF6, TSPO, IMPDH2, STRBP, VMO1, B3GNT5, HADHB, PECAM1, ARL11, POU2F1, VPS29, APOBEC3C, FAM53B, RNF19A, GCHFR, PSMB6, RBM5, SMIM7, TIMM17B, PGRMC1, SSB, HEXB, CSF2RB, RPL6, ING2, NAA20, NCEH1, XRN1, ATP5MG, TACC3, SSBP1, NR3C1, MED7, UBC, MPHOSPH6, HAUS1, TNFAIP8, MARCHF7, BRIX1, FABP5, APLP2, HNMT, STK17A, RBM39, UROD, ATP6AP2, CD58, SORT1, AZI2, PDE4B, LSM3, ERBIN, UGCG, MRPL54, GNPTG, MATR3, SNRNP40, UBL5, RESF1, AOC3, RPS6, PFDN5, NUDT2, CARD16, VWA8, RPS27L, SNW1, DDX60L, TMEM138, GSTO1, GMFG, CPVL, SCD, NDUFB6, BTG1, MRPS18B, C12orf75, CHDH, HNRNPH1, ELOC, ZNG1B, LBR, COX6A1, BLOC1S1, FLVCR2, NDUFA12, IL32, CASP1, SMCHD1, CD2, RSBN1L, SECISBP2L, SCPEP1, GLRX, DYNLT3, S100A10, ATP5PD, C1orf162, STT3B, EZR, SLC38A6, TLR4, RPL4, MS4A1, CSRP1, SMCR8, DYNC1LI1, TOMM5, AGPAT2, DBI, NDUFB9, CD164, ITCH, PSMG2, SRSF5, LASP1, MDH1, SEPTIN6, ATP5MJ, PTPN11, CCDC50, KMT2E, PPBP, TES, ZBTB38, STAP1, ATP6AP1, BET1, DYNLL1, TMSB4X, UBXN1, TBC1D5, TUT7, COX17, CCL5, ADD3, CASP4, CD163, CFDP1, KBTBD3, LTA4H, UGP2, CRTAM, STK17B, C22orf39, CST3, DDX1, SLC71A2, PLEKHA2, TMED3, LARP1B, RPS26, DPY30, ASAH1, NDUFB2, COX7B, KIF16B, MTLN, HSD17B8, CCDC88A, ZFHX3, KCNE3, MACC1, PRDM2, PHTF2, TRIM25, RGS2, H2AZ1, RCSD1, SYK, NDUFB1, EIF5, CD52, MYO6, UPF3A, ACP5, DGUOK, PSPC1, DOK2, DST, FILIP1L, CXCL16, SEM1, IRF8, NCOA3, AHCY, TMEM245, CHLSN, COX8A, CD81, P4HB, BRD7, TPRKB, HPGD, NDUFB4, SLC38A1, ITSN2, POR, TMEM219, TMED4, MALT1, PNP, PHAX, ETS1, PRKDC, COMMD4, IFI44L, LGALS3, ALOX5AP, HSPE1, GPR183, CTSC, PRRC2C, ZNF593, UQCR11, COX6C, LRP1, LYSET, CNIH4, CYLD, CSTA, ANKRD12, CSF2RA, OSBPL8, FABP3, RPL3, MON1B, HLA-DRB5, KIAA1586, EMB, TNFAIP2, TPM3, UQCRQ, SNX27, RGS1, SEMA3C, ORMDL1
Column: Table5.xlsx-B_plasma_cells_DESeq2-AAV

Genes (134): IRAG2, PRPF6, FTL, NEDD8, SRRM1, ZUP1, STK4, PAK2, BTK, PHIP, SPCS2, APOE, CHD1, PDCD7, LST1, DNAJC3, ARPC5L, PHB1, JKAMP, PLPP5, UPP1, CPM, SERPINF1, ATOX1, KLC1, RNASE6, EIF4B, TAF13, AXL, FCGR2B, MARK3, ANXA7, MAT2B, LGMN, MICOS10, C19orf12, PCMT1, ZMYM2, SPECC1, YAF2, POLB, MXD1, NPC2, UTP11, GPD1, ZFAND6, SMCR8, ARL4A, CEP290, ZFP91, RAB4A, ERO1A, BRWD1, PDZD11, SEC31A, TNFSF13B, GLOD4, NSA2, ADAM17, UQCC5, TMEM256, LSM1, LAIR1, FYTTD1, SPG7, PGK1, BLTP3B, CST3, CCDC125, LPAR6, AFTPH, OFD1, SHKBP1, GCHFR, RNF213, TMEM70, ABHD12, ISCU, ANKRD17, TNNI2, C6orf62, EED, GGCT, MICOS13, ADAR, XRCC4, PITPNB, MT-ND3, ANKRD13C, SETD2, CCDC112, DCSTAMP, GPATCH11, P2RY13, GRPEL1, MGST2, RPS4Y1, DNPH1, PLAAT4, GUK1, TMA16, IGSF6, HMGXB4, ZNF124, SPTLC1, BMS1, TNIP1, USP8, CCDC107, ZMYND11, GPX1, PWP1, FMNL2, ATP1A1, CIRSR, PRPF39, CRYBG1, POLE4, RPLP2, MS4A7, EXOC5, SPOP, ANP32A, DUSP2, UBB, FBXL15, SH3BGRL, ARB2A, TNFSF10, A2M, HNRNPAB, EIF1AY, NDUFB3, SEPHS2
Column: Table5.xlsx-B_plasma_cells_DESeq2-IIP

Genes (396): EIF2AK1, PADI4, AP1S2, FCGR3A, VASP, NGDN, TXNDC9, CD68, CCDC66, EIF1AX, PPA2, GLT1D1, SSB, APOBEC3B, HINT2, STARD7, TPMT, CD300E, RYBP, ASH2L, CRLF3, ARAP2, C9orf72, RARA, ZNF622, NCF4, TAF9, C4orf33, MFN2, TRAM1, MBD2, LMAN2, IL16, LAPTM4A, HIPK3, MAP3K5, PCGF5, ABHD13, TMEM87A, HLA-DMA, JMJD1C, RBP7, STAMBP, GSTP1, DNAJC1, CCDC43, TCF7L2, HLA-DQB1, CUL1, GPAT3, STT3B, METTL9, APOBEC3A, ANKRD22, CTSL, CR1, KDM1B, UBE2B, PDCL3, CDC42EP3, CNOT7, TASOR, PSME2, PLAC8, PHACTR1, CST3, ZFAND6, VNN2, STEAP4, RNASEH2B, NIBAN1, FBXL3, AQP9, CD300A, RAB27A, CSF3R, PLAAT4, BLOC1S6, HLA-DMB, PSMD5, LAP3, MPLKIP, CMAS, CIAO2A, TRMT10C, CEBPD, APOBEC3C, LRRC25, COPS9, CD48, CEP57, PSMB8, ZFX, SLC7A7, TTC14, MICOS13, RPS4Y1, CAPZA2, STX16, AGFG1, RIN3, FGL2, DTX3L, EIF4EBP1, TRIM14, CTSH, FAM111A, ISG20L2, SCPEP1, KLHL5, CAND1, STAT1, TLK1, CYSLTR1, CGAS, PGK1, SELENOH, HHEX, NEMF, CHP1, HLA-DPB1, SNRPA1, SORL1, CALHM6, POLR2K, ADM, RGS10, FBXO11, RSF1, EML4, CPT1A, MLF2, RAB8A, USP8, RAB24, CIAO2B, APIP, LDHB, GNL3L, GTF2H5, MOB1A, TFRC, BAZ2B, TMSB10, API5, PROK2, GBP1, PSMA4, TAGLN2, ATP1B3, CTSC, RABEP1, ATG3, POLR2G, THAP5, IL10RA, RABGAP1L, UBQLN1, DNM1L, CNDP2, AIM2, ITGA4, PLXNB2, RAP1B, HLA-DQA1, APOBEC3G, RAB10, ZBED1, PRNP, BLVRA, MRPL47, ICAM3, COIL, OAS1, RHOC, ANXA5, ATRAID, ITGAL, SCLT1, ZC3H14, CDC37, KARS1, RPL8, PILRA, SERPINA1, VAMP5, SNRPG, STIP1, GOLGA7, NBR1, BID, BTN3A2, ABRACL, SAP18, QRSL1, APOL3, SRBD1, FBXO6, EVI5, MALT1, MRPS34, DESI2, ECPAS, POP4, GSAP, SLAMF7, RPS27L, TOM1, PNN, MPC1, PSTPIP2, MCL1, HLA-A, CALHM2, AK2, EFR3A, LILRB2, UBE2L6, RPP30, PIK3CA, PSMC2, PLIN2, TMA16, WARS1, SLFN12, SNX10, ZRSR2, RPS6KA3, HNRNPC, CDKN1C, SCIMP, GBP5, MTMR6, HK1, DCTN2, IREB2, CD74, TNFSF10, SP140, CFLAR, ARHGEF3, HLA-F, HSP90AB1, HPS1, USP4, CFD, CHCHD3, WAS, MRFAP1, FGD2, COX5A, CLIP4, PTGER4, BST2, PTP4A2, RELT, GBP4, C1orf162, NAAA, NPC2, CDC42SE2, SYNGR2, MED30, NDUFB4, HSPA8, CD163, NUP214, DUT, FAM76B, TUFM, PRCP, CDKN1A, SHKBP1, HSPE1, TUBB, GBP2, LTB, KIDINS220, CLEC4D, SLC20A1, TES, SOX4, SERTAD1, HLA-DPA1, SLPI, PANK3, BASP1, TUBA1B, NDUFS7, CKAP4, PNRC1, MTHFD2, BCL2L11, SERPINB9, APEX1, ZCCHC7, PHB2, LILRB1, COTL1, COMMD9, TYMP, PSMG2, SP140L, RASGEF1B, IP6K2, HERC4, RNF24, KYNU, PPA1, TSLIG2, COX20, TNFRSF1B, ACAA2, ELF1, PIK3AP1, PTMA, SCRN1, GNLY, TNFRSF14, SKA2, C9orf78, MS4A7, FOXJ3, RILPL2, SAT2, EZR, UXS1, NDUFS3, MGST1, HLA-DQA2, TMT1A, HSPH1, UNC119, VMA21, JKAMP, MSL1, LIMD2, WDFY1, HLA-DRA, JAK2, DDX50, MAP3K11, GLYR1, CALCOCO2, HINT3, SPI1, CASP1, CYLD, KDM6A, SSRP1, ABRAXAS2, RPF2, LTA4H, PDCD5, CYP1B1, FCGR2C, CTSA, EPB41L3, NRAS, HNRNPM, DDX27, CXCL16, CX3CR1, PTP4A1, AIF1, DAD1, SREK1, GNG2, ZNF706, UBR5, AGTPBP1, PPIE, SLC36A4, S100A9, AATF, AHCTF1, MT2A, UBTF, ACTR3, PSAP, CEBPG, BPTF, EIF3H, DDX3Y, PSMB9, GDI2, PPP2R5C, APOL6, ARRDC3, SFPQ, SAMD9L, F5, BTK, DDX24, XRCC6, ING2
Column: Table6.xlsx-monocytes_IDEAS-Supplementary_Table_6

Genes (353): CEBPZ, MT-ND3, GNB1, CRIP1, FNBP1, PCF11, SAMD9L, ISCU, BAZ2B, APOL6, MAP3K1, ACADM, SNX27, ARCN1, KCTD12, EIF4G1, NDUFB4, MEGF9, RPS16, RPL26, ATP6V1B2, USP7, STAT3, RIGI, MED1, AGGF1, KPNB1, UBE4A, NAGK, MX2, RPS8, CWC27, TLE4, SDHD, CMPK2, ARPC3, ZBED5, TXNL4A, NIN, TUBA1A, JPT1, NCF2, MPHOSPH8, ROCK1, PANK3, IFIT5, CDKN1A, SRSF2, MX1, IFIT2, CCR1, EIF2AK2, CFLAR, FCER1G, CHURC1, UBA52, CPEB4, MYCBP2, KMT2A, EMB, GRN, BPTF, CCAR1, CNOT6L, KIDINS220, IRS2, IFIH1, NMT1, PTPN12, GYG1, PET100, THOC7, ING3, LEO1, RAD23B, ERBIN, RBM25, FAM120A, ASH1L, VEZT, SSR1, FNDC3B, RNF213, GIMAP7, UTP6, CDK12, ZNF106, GPX4, LAIR1, RPL7A, RPL18, MAP3K8, SLTM, LSM8, RPS3, SLK, ZNF148, RBM6, MARF1, SLFN5, PARP14, EPSTI1, RBP7, RPL3, MCMBP, PPIA, ADCY7, EEF1B2, HEXIM1, USP16, SDHC, TPP1, CCNK, APOL3, MIA3, TCERG1, PHF3, TMX3, TIA1, XAF1, RICTOR, PPIP5K2, NAPA, DMPK, COPB2, CYTIP, KDM5A, SRSF11, DDX60L, IFI16, ZFP36L2, MS4A6A, RSAD2, NFX1, EIF4G3, ZFAND6, TMBIM1, TNFAIP6, USP34, BDP1, DARS1, TNFSF13B, PPP4R3B, GNPTAB, AKAP9, SLC4A1AP, CUL5, RPS17, FYTTD1, CTR9, NEXN, PLA2G7, TRIM38, PIAS1, TAP1, PRRC2C, KIF5B, BOD1L1, GM2A, RSRP1, PAIP2, TERF1, SON, DSE, HEXB, RESF1, ERAP1, PNRC2, ANKRD12, CHORDC1, DNAJC8, HSPA5, XRN2, ID2, TMEM87B, ARHGAP25, HERC5, PRELID1, AKNA, TM9SF4, INPP5D, TFEC, NKTR, MRPS5, CREB1, SEC62, RPL38, EEF1D, CDC5L, RPL10A, RPL18A, ALDH2, SKIC3, GOLGA4, SAMD9, EIF2S2, DYNC1I2, MACROH2A1, UBAP2L, BCL2A1, PARP9, ASF1A, TNFAIP8, UBXN4, SIRPB1, SLC40A1, STAU2, C12orf57, ANKIB1, MED13L, ACAP2, TMEM60, FER, IL17RA, CNTRL, CIAO2A, PLIN3, ZKSCAN1, EFTUD2, IFI44, IFIT3, SLFN12, PAK1IP1, NKAP, RSBN1, MEF2C, TLR8, TNFSF10, PPTC7, SAFB2, RACK1, MRPS16, GIMAP8, SCARB2, ZFC3H1, TPP2, PRR14L, TPR, THOC2, ZCCHC9, GIMAP4, OAS1, ALDH3B1, LIN7C, COA5, NBR1, NOL8, MITD1, IFI44L, PRKAR2A, ADD3, TIAL1, GCC2, YWHAB, ANKRD44, JAML, EIF5B, CAPN2, NT5C3A, RPL8, MAN1A2, LTBR, CCDC25, SLC25A6, IRF2, MYSM1, E2F3, ZNF292, SERBP1, ZBTB38, TACC3, MAP3K7, GNAQ, U2SURP, LAPTM4A, MRFAP1L1, KTN1, PHF11, NUCB2, OAS2, GRIPAP1, CD302, SNX6, N4BP2L1, IL6R, PUM1, RGS18, BID, VCAN, DOCK8, MESD, FAU, ATP6V1G1, ACER3, IFIT1, IPCEF1, TMEM179B, APLP2, FLII, SETD2, LUC7L3, ARID4A, VPS4B, RHOC, WBP4, MARCHF1, ATRX, DDX18, ZNF24, LIMS1, CLINT1, GRK2, APRT, SEPTIN6, ZEB2, CARD8, PARVG, NUP58, SREK1, COPS5, PPP2R5C, CEP350, NMI, CD93, ARPC5, XIAP, VEZF1, NT5C2, BAZ1A, SMC6, NSA2, LST1, OAS3, HECTD1, SCAF11, NDUFS1, ARHGAP26, RPS7, NUCKS1, COX5A, GUSB, TMEM176A, SYNCRIP, MGME1, RPL27, PKN2, RPL14, ZRANB2, SRSF7, PTPRE, PAK2, POLR2B, NIPBL
Column: Table6.xlsx-monocytes_IDEAS-Unnamed_4

Genes (136): PIK3AP1, IER5, PELI2, SEPHS2, SUCLA2, TPP2, OLA1, LYN, SECISBP2, USP1, GUK1, KIAA1143, LARP7, REV1, MDM2, TYROBP, DBI, SBNO1, CLK3, NOSIP, PSMC1, SLC39A6, TMBIM4, RALY, HELZ, H2AC20, EIF3F, EIF1AY, AMD1, EHBP1L1, P4HA1, GATAD2A, ZDHHC7, HMGB2, MAN1A1, MED13L, CSGALNACT2, MBNL1, TDG, MRPL14, MAPK6, CCT4, ZNF148, PTMA, IGSF6, SCYL2, RNMT, STRN3, MFSD6, ELOVL5, CNTLN, ATF6, PLPBP, TCF25, UXS1, YBX1, ARIH2, NAP1L1, PIM3, KMT2E, SMIM19, PABPC4, PNPT1, CHMP4B, SFT2D1, DNAJC10, TNRC6B, PSMB2, GRPEL1, KLF6, CCNG2, ARMC8, KLF2, C19orf53, PDLIM5, TLK2, CIRBP, CCDC69, SEC22B, TRPM7, HNRNPA0, TBC1D5, HNRNPAB, PWP1, FAM133B, PHTF2, CD46, MTREX, VCL, SULF2, MRPL27, DHX16, TERF2IP, COPS2, SERPINB1, RHOB, SRSF9, KLF4, SVBP, RAF1, SNX18, DTNBP1, MAPKAPK2, MCPH1, PTPN1, CACYBP, IFT57, UPF2, IK, CD47, NIPA2, S100A10, SUMO1, AKNA, IL13RA1, RASA3, USP48, KRCC1, SKIL, DNAJC3, TRIM26, TUBB, CD53, ACAA1, RPS4Y1, DEDD2, GOLGB1, PECAM1, KLF3, DDX3Y, RHOA, ZFP36, ACBD6, NAPG, SLC2A6, BIRC3
Column: Table6.xlsx-monocytes_IDEAS-Unnamed_8

Genes (628): ARLN, EEF1D, MKLN1, OST4, RPS7, SOD1, SCP2, ITPR2, COX5B, RPS29, FGD2, ARL8B, GNAI2, MESD, TLR4, TYMP, PLXDC2, CISD3, SMC5, RPL21, PTPN12, GNAQ, ECPAS, TNFRSF1B, CPEB4, ERH, SAP18, LST1, STK17A, TMEM131, ARHGAP26, PGLS, TCF25, LILRA5, PSMA1, BCAP29, PHPT1, EMB, TNRC6B, PDS5A, MX1, UGP2, GRN, RPL32, MT-ND3, EDEM3, RPL36A, CUL2, APP, DDOST, JAK2, PSMB4, TUT7, SYNCRIP, U2SURP, HIGD2A, DHX36, LILRA2, CYP1B1, HNRNPA0, DDX50, VCF1, POLB, EIF2AK2, TIA1, ARMC8, ATP5MG, RPS21, DCP2, SLC7A7, CD1D, DDX24, HELZ, MAFB, FCER1G, CD86, GIMAP7, FAU, ATP5MGL, MYL6, COX16, RPS9, FGL2, CHIC2, HSD17B10, RPLP0, MPP1, PRP4K, CHMP5, NICOL1, ZDHHC6, STT3B, AGTRAP, SERPINB9, PARP9, S100A4, SF3B6, UQCRB, TNFSF13B, LTB, DDX60L, FTL, ARHGAP9, COX7B, TMEM87A, MAFG, TMOD3, ASH1L, NONO, PGD, TMEM123, RPL36AL, PRPF18, CD3D, LPAR6, VAMP8, RPS19, PRRC2C, CGAS, CD63, EPSTI1, COX7C, PHF20L1, SIRPA, HNRNPH3, ITGAX, KDM6A, TIPRL, ATP5PO, ELF1, RPS27A, OAS2, SKA2, PARP14, SDF4, ARID4A, RAB8B, RPL23, LONP2, MARCHF1, BOD1L1, RPL37, DYNC1H1, RAB3GAP1, C5AR1, PFDN5, DTX3L, RPL38, ZBTB11, CLTC, SNRPA1, CPT1A, APOBR, EFCAB14, CLINT1, TMEM219, TLN1, CYBB, BCL2L11, SMARCA5, TGOLN2, RPL35A, XRN2, ALDOA, XAF1, EP300, RHOA, CEP57, UBLCP1, SLTM, SCAF11, ANXA6, RPL35, BCL7B, CLC, RPL37A, ATM, PIAS1, BRK1, HEXB, RPS25, CCL4L2, RPL22, SIRPB1, ZFP36L1, IK, PMAIP1, VEZT, GLTP, PTPN18, ZBED1, PAK2, LAPTM5, CNOT8, RPL3, GADD45GIP1, PTPRC, SEPTIN6, USP3, PARP8, MAN1A2, PSMB2, ZRSR2, STAT2, SMC1A, KMT2C, SNX6, OSER1, PSMC3, VCL, RAB5A, SP100, DPYD, CCR1, NCOA2, TET2, ANPEP, GASK1B, KLHL24, MAP3K2, CTSS, DNM1L, SAMHD1, DDA1, GIMAP8, MAP3K3, RPS20, CCSER2, MLX, NDUFA2, NCF1, CNDP2, NDUFS7, ERBIN, DOCK8, THAP5, RPAIN, UQCRH, ATP5MF, EIF1AY, CHFR, CCL3L3, THRAP3, RPL29, RPL10, SUCLG2, TCERG1, RNF213, SOS2, GIMAP4, NAPA, TERF1, MTDH, RAB11A, RICTOR, DDX3X, E2F3, ECE1, COX6C, HCAR2, CAND1, CMPK2, IL6ST, ARHGAP25, DMXL1, DIPK2A, ELOB, RPL11, NDUFB8, ZNF622, C12orf57, RNF7, BTF3, CXCR4, RPSA, AKAP13, NIN, MARF1, HES1, C2CD5, GUK1, PEBP1, PILRA, UBA52, RESF1, RGS18, WIPF1, UBE4A, DNAJB12, GRIPAP1, WSB1, VPS13C, SLPI, YWHAB, CEBPZ, RPS13, RPS17, CRNKL1, GPX4, HSD17B4, CYTH1, RPL26, CCAR1, APAF1, GAS7, FCF1, ZNF24, CPD, CCNY, ARPC1B, H2AZ1, IFI16, AP1AR, RPS3, MEGF9, CHORDC1, FGD4, PPP4R3A, PIK3AP1, N4BP2L2, CAPG, RNF125, SRSF4, EIF4E2, RPL17, FAM111A, FGD3, MYO1F, PPP6R3, NAA50, POMP, ITGAM, MFF, FYB1, SCPEP1, RPL27A, RPL13, LGALS1, IL6R, RPS15, STAU2, RPL18, DYNC1I2, SAP30BP, CYBA, DSE, GBP3, RPL12, FCGR1A, EIF4G2, SSB, APIP, NFE2, NCBP2, ACADM, MCMBP, PSMD14, MYCBP2, NFX1, DDX27, RPS11, ICE1, DICER1, MVP, CTNNA1, TAOK1, GSN, GMFG, CTSB, TAP1, RER1, TLR2, SLK, COX7A2, NME2, SRRM2, RBM26, CWC15, UBB, SDF2, CCL4, FYRD1, SYNRG, ZCCHC7, PIGX, RPS10, EIF4EBP2, RPS12, BZW1, PTPRE, CCR2, CLEC4A, CCNG1, CFLAR, RPL18A, HNRNPF, COPS9, SPEN, ANKRD12, KIN, DRAM2, S100A6, N4BP2L1, SLC4A1AP, RPL19, SF3B1, HSD17B11, ADCY7, SETX, FKBP5, HECTD1, GTF2F1, CD52, FERMT3, IL17RA, MSN, RPS14, ERAP1, EEF1B2, TNRC6A, STAT3, CUL5, HNRNPK, APOL3, RPS5, PSMG2, MEF2C, RPS6, ATP5MK, TDG, SAR1A, RPL34, YWHAG, GTF3A, CREBBP, CNPY2, PAPOLA, FBXO6, SYAP1, BAZ2B, AHCYL1, SEC61G, RPL24, TRIP12, DNAJA2, LRRK2, VEZF1, SP1, PPT1, RPS8, NBPF14, TOMM7, PNRC2, CRIP1, APOL6, LILRB3, IBTK, CALCOCO2, RPLP1, ATP5MC1, RPL13A, RPL39, SNRPD2, ACAP2, MYH9, PPP1R12A, CXorf38, BEST1, RPS23, MDM2, RACK1, RPL15, EVI2A, IRAK3, LSM10, TLR8, THUMPD3, RPS18, CD302, DMAC1, MTARC1, XRN1, RPL36, RPLP2, AP2S1, LASP1, ATF7IP, NNT, PHIP, NDUFB2, USP1, DAZAP2, SH3GLB1, HINT1, RPS15A, FAM91A1, UXS1, ROCK1, RPL10A, FBXO9, LIPA, KCTD12, APOBEC3A, DNAJC13, SLC2A6, RPL23A, PPIA, CAST, C9orf72, VPS4B, COPB2, RXRA, MACF1, TAF2, NOL8, TAOK3, TNFSF10, NMT1, RPL41, TAF10, FER, ACTN1, TSLIG2, RPF2, ZEB2, MAP7D1, ARF1, BCLAF1, FBP1, HEXIM1, TNIP1, RPS3A, WDFY1, NBEAL1, PKM, STK10, MTREX, COXFA4, LYPLA1, VMP1, TMEM131L, SUPT4H1, PLXNB2, DST, MYL12B, SAMD9, RPS16, NLRP1, KLF10, UQCR11, RTN3, TMEM179B, TACC3, NDUFB6, COMMD6, NCOR1, SH3KBP1, GATAD1, GAPT, DHX8, PHAX, CEBPD, SLC8A1, ATP6V0B, CEBPB, ZFP36L2, SUPT20H, CCNH, CLTA, CEP350, NDUFS4, VTI1B, RPS27, GM2A, OPA1, EIF5B, RPS2, OAZ1, SLC11A1, RPS4Y1, TMA7, AOAH, MX2, SDCBP, NOTCH2, LARP7, ARRDC3, LAMTOR5, NARS1, VCAN, OAS1, UTP6, RPL30, RPL31, ZRANB2, DENND4A, SAMD9L, ATAD2B, SLC39A6, RPS28, CD93, LCOR, STAT1, TXN, CUX1, GNLY, RCSD1, RBM25, SETD3, SCAPER, TUT4, LIN7A, LCP1, MED13L, DPP7, SELENOT, ZBED5, MGST3, ATP6V1A, KARS1, GOLGB1, UBE3A, FCN1, CANX, CHTF8, RARA, IFI35, NEXN
Column: Table6.xlsx-monocytes_IDEAS-Unnamed_12

Genes (924): RAB21, MVP, UQCR10, EVI2B, BTN2A1, NBEAL1, SP140L, HSP90AB1, CCL5, PLEK, NONO, RHOT1, CHD9, NDUFS6, SDCBP, PPP1R12B, ATP5F1B, KCNJ2, H1-2, NFAM1, NDUFA6, ACTB, PRR13, ATP5F1C, EEF1B2, HMGN1, PRDX1, RAB33B, FAU, HLA-F, SIPA1L1, SVIP, YTHDF3, RTN3, HADHA, NDUFS5, NAP1L1, NOL8, F5, UPF3A, BTN3A2, FCGR3B, SEMA4D, HSH2D, CD63, PTBP3, CD2, CSF3R, ROCK1, CANX, RGS19, RPS25, COX17, EIF1AY, COX6B1, NDUFB7, CREB1, CXCR2, FKBP3, CTSB, GNA13, IRF1, ISG20, RPL36AL, NUP50, KCNJ15, BORCS7, MX2, PSMD6, OST4, PJA2, MT-ATP6, KLRD1, PIAS1, SOD2, PSTPIP2, HCST, TTC17, PSMA7, EIF4A2, VMP1, RPLP2, POLR1D, TAPBP, VCL, SH3KBP1, IFNAR1, FAS, ITPRIP, PSMB3, PRRG4, RPS10, NAP1L4, S100A10, CAPZA1, IFT20, EVI2A, EPC1, RPS11, CHD1, COX4I1, NAGK, YWHAQ, IL7R, SUSD6, RPS9, N4BP2L2, IFI44L, STAT3, CNIH1, HNRNPUL1, ETS1, HNRNPH1, THUMPD1, TMEM71, P2RY14, ERICH1, PPP1R18, SPOPL, ATM, CIAO2B, MIDN, TET2, NEDD9, IFI35, LGALS2, DNAJA2, RAB8B, SUMO2, CASP8AP2, PDE4B, AIM2, DDX17, SMCHD1, COX7C, RPL11, MT-ND4L, RPL18, NEK7, EIF3A, GBP5, CTBS, CHMP2B, TIMM8B, PILRA, SLC25A5, SIRPB1, XPO1, TYMP, KATNBL1, ARL6IP5, ZNF438, P2RY13, RPS3A, COX14, RWDD1, CHST15, CAPN2, PSMB7, HNRNPA3, CACUL1, PARP14, KTN1, LCP2, PSME2, TBCA, RPL29, ANP32B, RPS15A, FAM76B, TSPO, NDUFA13, IKZF3, MGST3, CCT8, RPL36A, RIPOR2, EID1, IFITM2, SECTM1, NCF2, WBP2, NAA38, TAGAP, GNG10, ORMDL1, RPS27, ELOVL5, CD36, MT-ND3, TMEM167B, RBM17, CASP5, STAM2, DOCK4, MYL12B, EFHD2, NDUFB4, SLC6A6, COX6C, MTDH, CLEC2D, ACSL4, SUPT20H, RPL30, SLC16A3, PSMA1, RBIS, SP110, FNIP1, GLRX, ANXA1, FPR2, H1-3, IRF2, RPLP1, CD300A, SRSF7, PPP1R15B, EVL, GSTO1, DCP2, DRAP1, RPL3, CD46, EIF4E3, RPL17, CYCS, OSTC, STEAP4, B2M, ATP2B4, EIF2A, CCT6A, IP6K2, NDUFA5, PLIN2, SUCLG1, SLC25A24, RPL35A, ATP5MC2, LSM8, TBCB, RBMX, TNFRSF1A, COX7A2, RPL38, CLEC4A, DDX46, ITGB1, CLEC2B, HLA-A, CIMAP1B, UBE2D1, RPL22, PLAC8, RPL19, RAC1, TNFSF13B, CEP63, USP15, TLE3, PGS1, ZNFX1, UQCRB, TNFSF14, KIAA0040, UXS1, GPX4, RPL6, AQP9, RPS3, GSTP1, SNRPG, IFITM1, MSRB1, NDUFB9, RPL12, EIF3K, HLA-E, NCBP3, TLR1, ATP5ME, PREX1, IFIT1, CEACAM3, MS4A7, EEF1A1, RPLP0, MT-CYB, SMARCE1, ST8SIA4, USP3, DBI, EIF3F, RPS5, RSL1D1, IFI44, OASL, H2AJ, RPS20, E2F3, TMEM123, RPL10A, MOSPD2, CD52, BAZ2B, ARFIP1, RPS27A, PTP4A1, GNAI2, RPL8, MEGF9, NRBF2, NACA, POLB, CD3D, EDF1, PYHIN1, FCGR2C, NUP98, RPS17, SNX20, GBP2, EIF4B, GAPDH, GBP4, MCUB, HECTD1, BRD4, MMP25, TMCC3, CTSH, IL17RA, NCALD, KLRB1, UBE2D3, LDHA, RNF13, LGALS1, RPL13A, FBXL5, NDUFB2, RPL15, DDX3Y, LAPTM5, TCEA1, IFIT2, BECN1, DAPP1, RPL26, EEF2, CRNKL1, SEC61G, HMGB1, BAZ1A, RPS15, MXD1, BNIP3L, MSL1, CYB5R4, ATP5PB, EIF3H, LSM7, NUFIP2, HLA-C, XRN1, TLR6, PHIP, TSLIG1, RPS13, HSD17B11, RPL7, TAF7, FCGR3A, RNF213, PDCD4, ZDHHC3, LIMK2, RPL14, DENND3, IFI6, BCL6, ACSL1, JAML, RPS19, ARL4C, GZMH, SEC22B, RPL5, RPS24, VCAN, FYB1, BLZF1, NFE2L2, SRPK1, GCC2, SERPING1, NARS1, PABPC1, FOXN3, RPS16, RPS14, KDM6B, MKLN1, LDHB, RPL28, ARID4A, CNPY3, IGSF6, GZMB, TRANK1, USP47, KDM4B, SGTB, MRPS21, RPL7A, SRSF10, ABTB1, CD53, IFIT3, NRDC, EIF3M, PPP4R1, TNFRSF1B, MT-ND2, DUT, RSAD2, NPM1, ARF4, GAB2, ELL, RPS7, RETN, OAS1, FCGR2A, C11orf58, ROMO1, RPL21, BUD31, MSL3, XAF1, DDX60, DAZAP2, FRG1, ELF1, MDM2, LRRC25, UBALD2, VSIR, DNAJC10, RPS28, M6PR, IL10RA, FGL2, PPIA, RNPC3, LY96, SEC63, IRF7, LPCAT2, SLTM, SPCS2, OAS3, CREB5, OSBPL9, ERLEC1, ADAM8, RBP7, ERH, PTMA, RPL41, ATP5F1A, RPA3, OCIAD1, BTN3A1, ARAP1, LRRK2, UQCRH, TRIM21, PPHLN1, SERP1, CXCR1, HMGN3, AFF1, VCPIP1, CPVL, COXFA4, RAF1, DOCK8, AP1S2, SELPLG, SYNE1, PURB, RPL32, BTNL8, MYO1F, SERBP1, XPO6, RPL37A, GTF2F2, PPP1CB, YPEL3, PRKAR1A, MNDA, PPP1R3B, F2RL1, PARK7, SNRPC, SLC11A1, CCDC66, PPWD1, MAP7D1, IL13RA1, SERF2, RICTOR, ARRB2, RXRA, ZC3HAV1, ABHD5, PRELID3B, RPSA, ATP5IF1, SEC11A, SRP14, NDUFA1, PPP1R21, RASSF2, PFDN5, UBXN2B, RPS23, ZFAND6, WASHC4, TRIM38, KIF1B, SNX10, SLCO3A1, HSP90AA1, AHNAK, FAM91A1, NUB1, MED10, CYSLTR1, IL10RB, SLC25A3, EIF3E, ALPK1, TSEN34, CHMP5, BLTP3B, SPCS1, RPS6, ABRACL, HCK, CITED2, RPL23A, RGS10, NDUFA11, ADSS2, NKG7, STX16, ARF1, LTA4H, NHSL2, DOK3, TMA7, RIPK1, ZBP1, PARP9, ATP5MK, LYSMD2, IFITM3, CHSY1, SCAF11, VPS28, COMMD8, PPIB, RPL37, EIF5B, ZNF267, PSME3IP1, BTF3, ATP5MC3, TUT7, RPL35, GK, ZFP36L1, STAT5B, RPL31, CASP4, RNMT, MBOAT7, SNRPD2, IFI16, SSR4, DDX60L, TATDN3, RC3H1, LRP10, CPQ, HNRNPDL, IFRD1, SETX, GNLY, TRIM25, GIMAP4, PPP1CA, ADIPOR1, RUFY1, TOMM7, ZNF117, EEF1D, RPL10, PSPC1, LY6E, ECE1, ATP5PO, RSL24D1, STAT1, MATR3, DYSF, TAP1, ID2, GABARAP, PSMD7, EIF4G3, GCA, ATP5MG, RALY, CFLAR, VPS36, MRPL33, LARP1B, SAMD9, APOL2, WAS, GBP1, RARA, IER2, CALM1, SNRK, GMPR2, MANBA, PELI1, COX7B, SH3BGRL, SHOC2, CSRNP1, RACK1, HP1BP3, ERP44, TET3, TNIP1, MXI1, DTX3L, PFN1, RPS26, XRCC4, PSMB9, YBX1, STAT2, CARD16, PPBP, TNFRSF10C, SNRPB2, FGD3, OGFRL1, AKIRIN1, UBB, HNRNPD, DEGS1, TGS1, EIF2AK2, C1GALT1, SAMD9L, FAM8A1, BDP1, HSPE1, CYTH4, UBR2, NOP58, CCT4, SELENOH, ZDHHC20, HIGD2A, CEP57, TDRD7, MORC3, PSME1, SEM1, ANKRD22, SLC25A37, RAB8A, FCHO2, RIGI, ELOB, IST1, SP100, MAPK14, SAT1, BACH1, COX5A, MAT2B, MICOS10, U2SURP, JUND, UXT, TTC3, CLEC7A, LSM6, NOP53, TMEM258, RASSF3, SSBP1, TNFAIP6, ARRDC3, CACYBP, VAMP8, PLSCR1, PTPN6, GZMA, RPL34, MARCHF7, GPR183, RPL27, ZBTB1, MAP1LC3B, ANAPC11, H2AC6, CEP19, IL1RN, NCF4, C19orf53, CBX3, FGFBP2, BIN2, GIT2, RPS18, SMDT1, DENND5A, IFI27L2, GTF3A, CMC1, CUL5, SCP2, TMED4, PBXIP1, RPL39, MT-ND1, ITM2B, ITGAX, CCL4, CCDC69, RNF20, RNASET2, IFNGR2, KPNB1, RNF149, HERC5, SOD1, RBX1, GBP3, NMI, TNFAIP8, THAP5, ERP29, RIPK2, RPS8, STAG1, HSP90B1, CPNE3, TMEM154, C9orf72, VASP, LILRB3, DAD1, FCGR1A, PIK3AP1, MEFV, TRAF3IP3, RPL9, ANAPC5, RPL13, RPL36, IL32, PKM, CD44, RPS12, TUBA4A, NUCLEOLIN, SNRPE, UFC1, DEK, SERPINA1, APOL6, CSF2RB, LILRA2, DNTTIP1, WIPF1, ZFYVE16, NADK, NDUFV2, SPCS3, TRIM22, RNF7, PLAUR, PSMA2, GGNBP2, DHRS12, TMEM14B, NSA2, CIRSR, ADAR, UBL5, RNF24, RNF168, SEPTIN7, PLXDC2, DYNLL1, NDUFA3, DEF6, SELL, RPL24, STAMBP, CYRIB, TPT1, TUBGCP2, IFIH1, ARHGAP26, RGL4, NINJ1, RPL18A, RPS29, SUB1, RPL27A, UBE2L6, MID1IP1, HINT1, LYN, ARF6, RPS2, SPI1, RBM3, RPS21, SP140, PHF21A, NBN, YWHAB, PAK1, HNRNPA1, NT5C2, RPS4X, TRAFD1, WWC3, RALB, NDUFA12, CRIP1, LITAF, HLA-B, GTF2A2, SNRPD1, SHISA5, EPSTI1, RRM2B, TNFSF10, UQCRQ, GTF2B, COTL1, UBA52, GPR65, PICALM, ST13, STK3, UBE2N, DHRS9, R3HDM4, SEC61B, ATP6V1B2, RPS27L, LYAR, EGLN1, HNRNPA2B1, CCND3, TMEM140, SLIRP, RPL4, ENO1, CALCOCO2, SCYL2, EMB, MT-CO2, ANP32E, GIMAP7, SLC25A6, IFT25, PSMD8, CASP1, CHMP3, RAB24, CPEB4, COX7A2L, ARPC5, NUCB2, PPM1G, ADM, FFAR2, TNFAIP2, HSPA6, PTGES3, LEPROTL1, MRPS6, ATG3, LRG1, CAPZA2, EAF2, RPL23, IDI1, NT5C3A, STX11, CMC2, ACP1, SSR3, KGD4, COPS9
Column: Table6.xlsx-neutrophils_IDEAS-SS

Genes (254): SARAF, ZRANB2, IDI1, SPG11, TBXAS1, NFXL1, PCBP1, UFD1, IFI16, GIGYF2, CRIPT, PSME3IP1, ME2, PRRC2C, HP1BP3, MAP1LC3B, PTPRN2, STOM, HELZ, RYBP, WDR33, TENT5A, SAR1A, BTN2A1, EXOC6, SMU1, CTR9, RSAD2, ANAPC5, IFIT3, ELL, LAP3, ARF4, NUP58, SNX6, HLA-F, CCR1, ARPC3, RTP4, ARFGEF1, GOLGA4, DDX60, AIF1, SAMHD1, CIMAP1B, ACBD5, GIMAP4, CCDC174, IFI35, MYCBP2, NSRP1, RAB11A, ANKRD12, AFTPH, RPAP3, MPPE1, DNAJC3, SH3BGRL3, PPP4R3B, TNFSF10, TAF13, CTDSPL2, GIMAP2, WDR48, ANAPC13, UBALD2, MARCHF8, RLIM, MICU1, SMC3, TOPORS, SRSF11, AHCTF1, IFIT1, PHF11, TNFAIP6, PNISR, C9orf72, CSTA, TBK1, CD58, OAS3, TAOK3, ERP44, PRELID1, TLE4, ATG5, LAMP1, UBE2I, EXOC1, NFAT5, CREM, DHRS7, RNF181, PDS5B, MTARC1, AP3S1, CKLF, CCDC88A, FAM91A1, ETF1, CUX1, REEP3, IFIT2, USP1, SAMD9, HIPK3, NOP10, SNX3, ALDOA, BRD2, DHRS12, SCNM1, NEDD8, FAM120A, CMPK2, PPCS, CXorf38, AZI2, RBM25, G0S2, NABP1, OASL, ZFAND2A, UTRN, MAPRE1, STX12, CAPZA2, MED13, UBR5, TTC1, IFIH1, LILRA5, COA1, ERV3-1, MLF2, ZNF148, ZC3H13, CPNE3, MX1, ASAH1, IFI6, TXN, PROK2, PYCARD, GHITM, ELOB, FXR1, GMFG, SRSF9, TIA1, DYNLT1, XRN2, GRK6, AKAP9, PARP14, RBM5, CDC42, PPP2R5C, CCDC7, RNF141, LAPTM4A, HELZ2, VAPA, GMCL1, CDC5L, HEXB, ITGB2, ARHGEF6, TSG101, CLEC12A, ACOT13, MAP7D1, ANKRD49, INPP5D, ZNF292, OAZ1, CMTM2, MAP3K5, RNF34, ZNG1B, MTHFS, RNF130, GRPEL1, STAT2, ATRX, DOCK4, BAZ1B, ZBTB11, MID1IP1, ZNF394, TXNIP, ROCK2, LIMD2, CAMP, CEP57, ADSS2, SUPT4H1, GOLGB1, LTF, TSPO, DNAJC13, LUC7L3, TMBIM4, NIPBL, TTC14, TMEM59, PYGL, DTX3L, OAS2, HINT3, PADI2, DDX18, RO60, TUBA4A, XAF1, PISD, NKTR, ARAP2, IFI44L, BLOC1S2, H2AZ1, SMS, H1-2, S100A11, RIGI, GBP3, FTH1, STK17B, GNAI3, UBE2L3, CEP170, S1PR4, RETN, SRGN, ZCCHC2, CDKN2D, LAMTOR4, ANP32A, CNPY3, BST2, PSENEN, CNBP, SLFN5, C6orf89, ALOX5AP, RTN4, AMD1, TRIP12, LAMTOR5, CXCL16, C11orf58, SYNCRIP, HNRNPD
Column: Table6.xlsx-neutrophils_IDEAS-DM

Genes (137): DENND10, ARF6, LST1, DDX24, ITGB2, ZNF24, NFKBIA, LNPEP, DDX6, ITPR2, PRRC2C, NFYB, UVRAG, PCNX1, WDR48, CCDC69, UBE2Q2, ERAP2, ZFP36L2, ZNF354A, FMR1, RMND5A, DNAJA1, ZFR, TPM4, UGP2, RNPC3, CRIPT, SMG1, RNMT, RIPK1, ZC3H15, HNRNPA2B1, UBE2A, HSBP1, CNIH4, TCF25, MBNL1, TCP11L2, CELF1, MACF1, FAM107B, NSD3, GRN, EZR, C9orf78, PAG1, GMFG, SON, PTPN2, TAOK1, ITGB1, BIRC3, KLF10, NDUFB6, CST7, CMTM2, BTK, TNFAIP3, RBM26, PNRC1, CSTA, ING2, EIF1AY, COP1, CD83, CDC73, SULT1B1, YWHAE, CCL3L3, SLPI, ATXN1, CHD4, CRBN, TMOD2, KBTBD2, CDC42EP3, PNPLA8, GLG1, SLC38A1, LTAP1, NHERF1, PNISR, S100A4, CDC40, ZNF292, CCSER2, PIK3CA, TTC3, CDK11A, TMBIM4, CLK1, CKLF, RILPL2, RASA2, ARPP19, DYNC1LI1, IRF2, GUK1, KIAA1143, PPP4R3B, ARF3, IL7R, NOP53, CYLD, KDM1B, CEBPZ, NFKBIZ, ZCCHC7, ARLN, BCLAF1, USP16, METTL9, HNRNPU, TRIM69, EHD1, GGPS1, TBC1D5, LARP7, UBQLN1, SPTLC2, CEACAM4, THUMPD1, SAMD8, FRYL, PDCD6, RNF11, SEC22B, PRDX5, COPB1, CDK11B, TYROBP, RSBN1, CHMP4B, G0S2, TTC17, S100A6
Column: Table6.xlsx-neutrophils_IDEAS-SSc

Paper: PMC11543407 (part 5 of 8)
